Source: Rummagene, which extracts columns of genes from supplementary tables. Genes are given as human symbols even where the study used another organism, and not in the table's order.

Genes (6): B4GALT1 EXT1 NCAM1 NLGN4X GALNT9 MAN2A2
Column: membranes-16-00018.nxml-Table_1-Gene_Protein

Paper: PMC12843719
